Paper: PMC12372203
Gene lists read by software from the paper's tables and supplementary files (Rummagene). Names were converted to human gene symbols, whatever the organism studied; row order is not kept.

Column: 40478_2025_Article_2031.nxml-Table_1-Marker
Genes (5): PROM1 GFAP SOX2 POU5F1 ABCG2

Column: 40478_2025_Article_2031.nxml-Table_2-Marker
Genes (5): PECAM1 KDR CD34 FLT1 CDH5
